Paper: PMC12661646 (part 11 of 11)
Gene lists read by software from the paper's tables and supplementary files (Rummagene). Names were converted to human gene symbols, whatever the organism studied; row order is not kept.

Column: dmm-18-052290-TableS5.xlsx-Table_S9_related_to_Fig5H-Unnamed_523; dmm-18-052290-TableS6.xlsx-Table_S9_related_to_Fig5H-Unnamed_523; dmm-18-052290-TableS7.xlsx-Table_S9_related_to_Fig5H-Unnamed_523; dmm-18-052290-TableS8.xlsx-Table_S9_related_to_Fig5H-Unnamed_523; dmm-18-052290-TableS9.xlsx-Table_S9_related_to_Fig5H-Unnamed_523
Genes (5): AKT3, DHRS4L2, GFRA2, PCDHB5, SPTLC3

Column: dmm-18-052290-TableS5.xlsx-Table_S9_related_to_Fig5H-Unnamed_524; dmm-18-052290-TableS6.xlsx-Table_S9_related_to_Fig5H-Unnamed_524; dmm-18-052290-TableS7.xlsx-Table_S9_related_to_Fig5H-Unnamed_524; dmm-18-052290-TableS8.xlsx-Table_S9_related_to_Fig5H-Unnamed_524; dmm-18-052290-TableS9.xlsx-Table_S9_related_to_Fig5H-Unnamed_524
Genes (5): CDC20, CFAP53, PLSCR1, SEMA4C, THBS4

Column: dmm-18-052290-TableS5.xlsx-Table_S9_related_to_Fig5H-Unnamed_525; dmm-18-052290-TableS6.xlsx-Table_S9_related_to_Fig5H-Unnamed_525; dmm-18-052290-TableS7.xlsx-Table_S9_related_to_Fig5H-Unnamed_525; dmm-18-052290-TableS8.xlsx-Table_S9_related_to_Fig5H-Unnamed_525; dmm-18-052290-TableS9.xlsx-Table_S9_related_to_Fig5H-Unnamed_525
Genes (5): CERKL, CNOT6, GNG12, IPO13, NSG1

Column: dmm-18-052290-TableS5.xlsx-Table_S9_related_to_Fig5H-Unnamed_526; dmm-18-052290-TableS6.xlsx-Table_S9_related_to_Fig5H-Unnamed_526; dmm-18-052290-TableS7.xlsx-Table_S9_related_to_Fig5H-Unnamed_526; dmm-18-052290-TableS8.xlsx-Table_S9_related_to_Fig5H-Unnamed_526; dmm-18-052290-TableS9.xlsx-Table_S9_related_to_Fig5H-Unnamed_526
Genes (5): AFF1, B4GALT2, CPLX1, RASGRF2, SACK1G

Column: dmm-18-052290-TableS5.xlsx-Table_S9_related_to_Fig5H-Unnamed_527; dmm-18-052290-TableS6.xlsx-Table_S9_related_to_Fig5H-Unnamed_527; dmm-18-052290-TableS7.xlsx-Table_S9_related_to_Fig5H-Unnamed_527; dmm-18-052290-TableS8.xlsx-Table_S9_related_to_Fig5H-Unnamed_527; dmm-18-052290-TableS9.xlsx-Table_S9_related_to_Fig5H-Unnamed_527
Genes (5): ASAH2, DR1, DROSHA, RELA, ZBBX

Column: dmm-18-052290-TableS5.xlsx-Table_S9_related_to_Fig5H-Unnamed_529; dmm-18-052290-TableS6.xlsx-Table_S9_related_to_Fig5H-Unnamed_529; dmm-18-052290-TableS7.xlsx-Table_S9_related_to_Fig5H-Unnamed_529; dmm-18-052290-TableS8.xlsx-Table_S9_related_to_Fig5H-Unnamed_529; dmm-18-052290-TableS9.xlsx-Table_S9_related_to_Fig5H-Unnamed_529
Genes (5): ARRDC3, HSD11B1, KCNAB1, NELFB, RHOD

Column: dmm-18-052290-TableS5.xlsx-Table_S9_related_to_Fig5H-Unnamed_530; dmm-18-052290-TableS6.xlsx-Table_S9_related_to_Fig5H-Unnamed_530; dmm-18-052290-TableS7.xlsx-Table_S9_related_to_Fig5H-Unnamed_530; dmm-18-052290-TableS8.xlsx-Table_S9_related_to_Fig5H-Unnamed_530; dmm-18-052290-TableS9.xlsx-Table_S9_related_to_Fig5H-Unnamed_530
Genes (5): ALKBH2, DPYSL3, IRF6, MRPL1, PARP14

Column: dmm-18-052290-TableS5.xlsx-Table_S9_related_to_Fig5H-Unnamed_531; dmm-18-052290-TableS6.xlsx-Table_S9_related_to_Fig5H-Unnamed_531; dmm-18-052290-TableS7.xlsx-Table_S9_related_to_Fig5H-Unnamed_531; dmm-18-052290-TableS8.xlsx-Table_S9_related_to_Fig5H-Unnamed_531; dmm-18-052290-TableS9.xlsx-Table_S9_related_to_Fig5H-Unnamed_531
Genes (5): CRADD, DBN1, PPP1R3B, RCAN3, TSPYL1

Column: dmm-18-052290-TableS5.xlsx-Table_S9_related_to_Fig5H-Unnamed_532; dmm-18-052290-TableS6.xlsx-Table_S9_related_to_Fig5H-Unnamed_532; dmm-18-052290-TableS7.xlsx-Table_S9_related_to_Fig5H-Unnamed_532; dmm-18-052290-TableS8.xlsx-Table_S9_related_to_Fig5H-Unnamed_532; dmm-18-052290-TableS9.xlsx-Table_S9_related_to_Fig5H-Unnamed_532
Genes (5): EHHADH, KCNK7, RSRP1, SH2D5, SLC38A11

Column: dmm-18-052290-TableS5.xlsx-Table_S9_related_to_Fig5H-Unnamed_533; dmm-18-052290-TableS6.xlsx-Table_S9_related_to_Fig5H-Unnamed_533; dmm-18-052290-TableS7.xlsx-Table_S9_related_to_Fig5H-Unnamed_533; dmm-18-052290-TableS8.xlsx-Table_S9_related_to_Fig5H-Unnamed_533; dmm-18-052290-TableS9.xlsx-Table_S9_related_to_Fig5H-Unnamed_533
Genes (5): CNTN3, DHDDS, HSFY2, SERPINA3, THAP2

Column: dmm-18-052290-TableS5.xlsx-Table_S9_related_to_Fig5H-Unnamed_534; dmm-18-052290-TableS6.xlsx-Table_S9_related_to_Fig5H-Unnamed_534; dmm-18-052290-TableS7.xlsx-Table_S9_related_to_Fig5H-Unnamed_534; dmm-18-052290-TableS8.xlsx-Table_S9_related_to_Fig5H-Unnamed_534; dmm-18-052290-TableS9.xlsx-Table_S9_related_to_Fig5H-Unnamed_534
Genes (5): BCL6, CENPF, KCNAB3, NUDT11, PPP1R14B

Column: dmm-18-052290-TableS5.xlsx-Table_S9_related_to_Fig5H-Unnamed_535; dmm-18-052290-TableS6.xlsx-Table_S9_related_to_Fig5H-Unnamed_535; dmm-18-052290-TableS7.xlsx-Table_S9_related_to_Fig5H-Unnamed_535; dmm-18-052290-TableS8.xlsx-Table_S9_related_to_Fig5H-Unnamed_535; dmm-18-052290-TableS9.xlsx-Table_S9_related_to_Fig5H-Unnamed_535
Genes (5): DAPK1, DNAJC18, STX12, TNFRSF10D, XRN1

Column: dmm-18-052290-TableS5.xlsx-Table_S9_related_to_Fig5H-Unnamed_536; dmm-18-052290-TableS6.xlsx-Table_S9_related_to_Fig5H-Unnamed_536; dmm-18-052290-TableS7.xlsx-Table_S9_related_to_Fig5H-Unnamed_536; dmm-18-052290-TableS8.xlsx-Table_S9_related_to_Fig5H-Unnamed_536; dmm-18-052290-TableS9.xlsx-Table_S9_related_to_Fig5H-Unnamed_536
Genes (5): ARID5A, DLGAP1, MOB1B, MREG, NPRL2

Column: dmm-18-052290-TableS5.xlsx-Table_S9_related_to_Fig5H-Unnamed_537; dmm-18-052290-TableS6.xlsx-Table_S9_related_to_Fig5H-Unnamed_537; dmm-18-052290-TableS7.xlsx-Table_S9_related_to_Fig5H-Unnamed_537; dmm-18-052290-TableS8.xlsx-Table_S9_related_to_Fig5H-Unnamed_537; dmm-18-052290-TableS9.xlsx-Table_S9_related_to_Fig5H-Unnamed_537
Genes (5): ACYP2, CA14, KPNA5, NABP1, RPL24

Column: dmm-18-052290-TableS5.xlsx-Table_S9_related_to_Fig5H-Unnamed_538; dmm-18-052290-TableS6.xlsx-Table_S9_related_to_Fig5H-Unnamed_538; dmm-18-052290-TableS7.xlsx-Table_S9_related_to_Fig5H-Unnamed_538; dmm-18-052290-TableS8.xlsx-Table_S9_related_to_Fig5H-Unnamed_538; dmm-18-052290-TableS9.xlsx-Table_S9_related_to_Fig5H-Unnamed_538
Genes (5): FXR1, GHRH, HAP1, KCNS3, PIWIL2

Column: dmm-18-052290-TableS5.xlsx-Table_S9_related_to_Fig5H-Unnamed_539; dmm-18-052290-TableS6.xlsx-Table_S9_related_to_Fig5H-Unnamed_539; dmm-18-052290-TableS7.xlsx-Table_S9_related_to_Fig5H-Unnamed_539; dmm-18-052290-TableS8.xlsx-Table_S9_related_to_Fig5H-Unnamed_539; dmm-18-052290-TableS9.xlsx-Table_S9_related_to_Fig5H-Unnamed_539
Genes (5): AMZ1, CASQ2, CBLB, GPR37, TPSB2

Column: dmm-18-052290-TableS5.xlsx-Table_S9_related_to_Fig5H-Unnamed_540; dmm-18-052290-TableS6.xlsx-Table_S9_related_to_Fig5H-Unnamed_540; dmm-18-052290-TableS7.xlsx-Table_S9_related_to_Fig5H-Unnamed_540; dmm-18-052290-TableS8.xlsx-Table_S9_related_to_Fig5H-Unnamed_540; dmm-18-052290-TableS9.xlsx-Table_S9_related_to_Fig5H-Unnamed_540
Genes (5): ABCG2, C3orf52, CTBP2, OGDHL, USP32

Column: dmm-18-052290-TableS5.xlsx-Table_S9_related_to_Fig5H-Unnamed_541; dmm-18-052290-TableS6.xlsx-Table_S9_related_to_Fig5H-Unnamed_541; dmm-18-052290-TableS7.xlsx-Table_S9_related_to_Fig5H-Unnamed_541; dmm-18-052290-TableS8.xlsx-Table_S9_related_to_Fig5H-Unnamed_541; dmm-18-052290-TableS9.xlsx-Table_S9_related_to_Fig5H-Unnamed_541
Genes (5): ENTPD6, LONRF3, MFN1, MFSD1, SLC41A3

Column: dmm-18-052290-TableS5.xlsx-Table_S9_related_to_Fig5H-Unnamed_542; dmm-18-052290-TableS6.xlsx-Table_S9_related_to_Fig5H-Unnamed_542; dmm-18-052290-TableS7.xlsx-Table_S9_related_to_Fig5H-Unnamed_542; dmm-18-052290-TableS8.xlsx-Table_S9_related_to_Fig5H-Unnamed_542; dmm-18-052290-TableS9.xlsx-Table_S9_related_to_Fig5H-Unnamed_542
Genes (5): ATAD3A, NEK11, PCDH17, PRKCE, SFN

Column: dmm-18-052290-TableS5.xlsx-Table_S9_related_to_Fig5H-Unnamed_544; dmm-18-052290-TableS6.xlsx-Table_S9_related_to_Fig5H-Unnamed_544; dmm-18-052290-TableS7.xlsx-Table_S9_related_to_Fig5H-Unnamed_544; dmm-18-052290-TableS8.xlsx-Table_S9_related_to_Fig5H-Unnamed_544; dmm-18-052290-TableS9.xlsx-Table_S9_related_to_Fig5H-Unnamed_544
Genes (5): CISH, FCHSD1, ITGB1BP1, LRRC8D, VPS37D

Column: dmm-18-052290-TableS5.xlsx-Table_S9_related_to_Fig5H-Unnamed_545; dmm-18-052290-TableS6.xlsx-Table_S9_related_to_Fig5H-Unnamed_545; dmm-18-052290-TableS7.xlsx-Table_S9_related_to_Fig5H-Unnamed_545; dmm-18-052290-TableS8.xlsx-Table_S9_related_to_Fig5H-Unnamed_545; dmm-18-052290-TableS9.xlsx-Table_S9_related_to_Fig5H-Unnamed_545
Genes (5): ACVR2B, CAMTA1, MAP3K19, S100A6, TRIM67

Column: dmm-18-052290-TableS5.xlsx-Table_S9_related_to_Fig5H-Unnamed_546; dmm-18-052290-TableS6.xlsx-Table_S9_related_to_Fig5H-Unnamed_546; dmm-18-052290-TableS7.xlsx-Table_S9_related_to_Fig5H-Unnamed_546; dmm-18-052290-TableS8.xlsx-Table_S9_related_to_Fig5H-Unnamed_546; dmm-18-052290-TableS9.xlsx-Table_S9_related_to_Fig5H-Unnamed_546
Genes (5): ARHGEF26, CTPS1, FBXW2, METRNL, ZNF442

Column: dmm-18-052290-TableS5.xlsx-Table_S9_related_to_Fig5H-Unnamed_547; dmm-18-052290-TableS6.xlsx-Table_S9_related_to_Fig5H-Unnamed_547; dmm-18-052290-TableS7.xlsx-Table_S9_related_to_Fig5H-Unnamed_547; dmm-18-052290-TableS8.xlsx-Table_S9_related_to_Fig5H-Unnamed_547; dmm-18-052290-TableS9.xlsx-Table_S9_related_to_Fig5H-Unnamed_547
Genes (5): ANO6, DGUOK, NINJ2, NR4A3, NTRK1

Column: dmm-18-052290-TableS5.xlsx-Table_S9_related_to_Fig5H-Unnamed_548; dmm-18-052290-TableS6.xlsx-Table_S9_related_to_Fig5H-Unnamed_548; dmm-18-052290-TableS7.xlsx-Table_S9_related_to_Fig5H-Unnamed_548; dmm-18-052290-TableS8.xlsx-Table_S9_related_to_Fig5H-Unnamed_548; dmm-18-052290-TableS9.xlsx-Table_S9_related_to_Fig5H-Unnamed_548
Genes (5): ADRA1D, C20orf203, LMAN2L, SAMD9L, VPS4B

Column: dmm-18-052290-TableS5.xlsx-Table_S9_related_to_Fig5H-Unnamed_549; dmm-18-052290-TableS6.xlsx-Table_S9_related_to_Fig5H-Unnamed_549; dmm-18-052290-TableS7.xlsx-Table_S9_related_to_Fig5H-Unnamed_549; dmm-18-052290-TableS8.xlsx-Table_S9_related_to_Fig5H-Unnamed_549; dmm-18-052290-TableS9.xlsx-Table_S9_related_to_Fig5H-Unnamed_549
Genes (5): EPB41L5, NEGR1, OXCT2, PROX2, TGIF1

Column: dmm-18-052290-TableS5.xlsx-Table_S9_related_to_Fig5H-Unnamed_550; dmm-18-052290-TableS6.xlsx-Table_S9_related_to_Fig5H-Unnamed_550; dmm-18-052290-TableS7.xlsx-Table_S9_related_to_Fig5H-Unnamed_550; dmm-18-052290-TableS8.xlsx-Table_S9_related_to_Fig5H-Unnamed_550; dmm-18-052290-TableS9.xlsx-Table_S9_related_to_Fig5H-Unnamed_550
Genes (5): AGTRAP, BBOF1, GPD2, HMGN2, POP7

Column: dmm-18-052290-TableS5.xlsx-Table_S9_related_to_Fig5H-Unnamed_551; dmm-18-052290-TableS6.xlsx-Table_S9_related_to_Fig5H-Unnamed_551; dmm-18-052290-TableS7.xlsx-Table_S9_related_to_Fig5H-Unnamed_551; dmm-18-052290-TableS8.xlsx-Table_S9_related_to_Fig5H-Unnamed_551; dmm-18-052290-TableS9.xlsx-Table_S9_related_to_Fig5H-Unnamed_551
Genes (5): AREL1, ASB3, RCAN2, RIC8A, SELENOM

Column: dmm-18-052290-TableS5.xlsx-Table_S9_related_to_Fig5H-Unnamed_552; dmm-18-052290-TableS6.xlsx-Table_S9_related_to_Fig5H-Unnamed_552; dmm-18-052290-TableS7.xlsx-Table_S9_related_to_Fig5H-Unnamed_552; dmm-18-052290-TableS8.xlsx-Table_S9_related_to_Fig5H-Unnamed_552; dmm-18-052290-TableS9.xlsx-Table_S9_related_to_Fig5H-Unnamed_552
Genes (5): ABCG4, GPR68, GRB14, PDE4DIP, TOX

Column: dmm-18-052290-TableS5.xlsx-Table_S9_related_to_Fig5H-Unnamed_553; dmm-18-052290-TableS6.xlsx-Table_S9_related_to_Fig5H-Unnamed_553; dmm-18-052290-TableS7.xlsx-Table_S9_related_to_Fig5H-Unnamed_553; dmm-18-052290-TableS8.xlsx-Table_S9_related_to_Fig5H-Unnamed_553; dmm-18-052290-TableS9.xlsx-Table_S9_related_to_Fig5H-Unnamed_553
Genes (5): ACADL, C2CD2L, DNMT3A, PARD6G, ZDHHC18

Column: dmm-18-052290-TableS5.xlsx-Table_S9_related_to_Fig5H-Unnamed_554; dmm-18-052290-TableS6.xlsx-Table_S9_related_to_Fig5H-Unnamed_554; dmm-18-052290-TableS7.xlsx-Table_S9_related_to_Fig5H-Unnamed_554; dmm-18-052290-TableS8.xlsx-Table_S9_related_to_Fig5H-Unnamed_554; dmm-18-052290-TableS9.xlsx-Table_S9_related_to_Fig5H-Unnamed_554
Genes (5): EFEMP1, SYNPO2, TCEA3, WDR6, YIPF4

Column: dmm-18-052290-TableS5.xlsx-Table_S9_related_to_Fig5H-Unnamed_555; dmm-18-052290-TableS6.xlsx-Table_S9_related_to_Fig5H-Unnamed_555; dmm-18-052290-TableS7.xlsx-Table_S9_related_to_Fig5H-Unnamed_555; dmm-18-052290-TableS8.xlsx-Table_S9_related_to_Fig5H-Unnamed_555; dmm-18-052290-TableS9.xlsx-Table_S9_related_to_Fig5H-Unnamed_555
Genes (5): BAG6, BCL11A, GLDC, HSFY1, STAT1

Column: dmm-18-052290-TableS5.xlsx-Table_S9_related_to_Fig5H-Unnamed_556; dmm-18-052290-TableS6.xlsx-Table_S9_related_to_Fig5H-Unnamed_556; dmm-18-052290-TableS7.xlsx-Table_S9_related_to_Fig5H-Unnamed_556; dmm-18-052290-TableS8.xlsx-Table_S9_related_to_Fig5H-Unnamed_556; dmm-18-052290-TableS9.xlsx-Table_S9_related_to_Fig5H-Unnamed_556
Genes (5): CA8, DNAH6, FIBP, MICA, SLF2

Column: dmm-18-052290-TableS5.xlsx-Table_S9_related_to_Fig5H-Unnamed_557; dmm-18-052290-TableS6.xlsx-Table_S9_related_to_Fig5H-Unnamed_557; dmm-18-052290-TableS7.xlsx-Table_S9_related_to_Fig5H-Unnamed_557; dmm-18-052290-TableS8.xlsx-Table_S9_related_to_Fig5H-Unnamed_557; dmm-18-052290-TableS9.xlsx-Table_S9_related_to_Fig5H-Unnamed_557
Genes (5): CARNS1, DUSP1, IGFBP5, PARP10, TRIM27

Column: dmm-18-052290-TableS5.xlsx-Table_S9_related_to_Fig5H-Unnamed_558; dmm-18-052290-TableS6.xlsx-Table_S9_related_to_Fig5H-Unnamed_558; dmm-18-052290-TableS7.xlsx-Table_S9_related_to_Fig5H-Unnamed_558; dmm-18-052290-TableS8.xlsx-Table_S9_related_to_Fig5H-Unnamed_558; dmm-18-052290-TableS9.xlsx-Table_S9_related_to_Fig5H-Unnamed_558
Genes (5): KDM3A, PANK3, RAB37, SPTY2D1, TRIQK

Column: dmm-18-052290-TableS5.xlsx-Table_S9_related_to_Fig5H-Unnamed_559; dmm-18-052290-TableS6.xlsx-Table_S9_related_to_Fig5H-Unnamed_559; dmm-18-052290-TableS7.xlsx-Table_S9_related_to_Fig5H-Unnamed_559; dmm-18-052290-TableS8.xlsx-Table_S9_related_to_Fig5H-Unnamed_559; dmm-18-052290-TableS9.xlsx-Table_S9_related_to_Fig5H-Unnamed_559
Genes (5): EGFL7, IL1R2, MYCT1, SDHAF1, WSCD1

Column: dmm-18-052290-TableS5.xlsx-Table_S9_related_to_Fig5H-Unnamed_560; dmm-18-052290-TableS6.xlsx-Table_S9_related_to_Fig5H-Unnamed_560; dmm-18-052290-TableS7.xlsx-Table_S9_related_to_Fig5H-Unnamed_560; dmm-18-052290-TableS8.xlsx-Table_S9_related_to_Fig5H-Unnamed_560; dmm-18-052290-TableS9.xlsx-Table_S9_related_to_Fig5H-Unnamed_560
Genes (5): ACAT2, IL1R1, MT1A, NBEA, RAB39A

Column: dmm-18-052290-TableS5.xlsx-Table_S9_related_to_Fig5H-Unnamed_561; dmm-18-052290-TableS6.xlsx-Table_S9_related_to_Fig5H-Unnamed_561; dmm-18-052290-TableS7.xlsx-Table_S9_related_to_Fig5H-Unnamed_561; dmm-18-052290-TableS8.xlsx-Table_S9_related_to_Fig5H-Unnamed_561; dmm-18-052290-TableS9.xlsx-Table_S9_related_to_Fig5H-Unnamed_561
Genes (5): IL33R, IQSEC3, MT1M, PLD6, SYT12

Column: dmm-18-052290-TableS5.xlsx-Table_S9_related_to_Fig5H-Unnamed_562; dmm-18-052290-TableS6.xlsx-Table_S9_related_to_Fig5H-Unnamed_562; dmm-18-052290-TableS7.xlsx-Table_S9_related_to_Fig5H-Unnamed_562; dmm-18-052290-TableS8.xlsx-Table_S9_related_to_Fig5H-Unnamed_562; dmm-18-052290-TableS9.xlsx-Table_S9_related_to_Fig5H-Unnamed_562
Genes (5): ALG5, GREM2, IL18R1, LNP1, SCAI

Column: dmm-18-052290-TableS5.xlsx-Table_S9_related_to_Fig5H-Unnamed_563; dmm-18-052290-TableS6.xlsx-Table_S9_related_to_Fig5H-Unnamed_563; dmm-18-052290-TableS7.xlsx-Table_S9_related_to_Fig5H-Unnamed_563; dmm-18-052290-TableS8.xlsx-Table_S9_related_to_Fig5H-Unnamed_563; dmm-18-052290-TableS9.xlsx-Table_S9_related_to_Fig5H-Unnamed_563
Genes (5): ABCB6, ACKR1, EGR1, SCRIB, UQCRH

Column: dmm-18-052290-TableS5.xlsx-Table_S9_related_to_Fig5H-Unnamed_564; dmm-18-052290-TableS6.xlsx-Table_S9_related_to_Fig5H-Unnamed_564; dmm-18-052290-TableS7.xlsx-Table_S9_related_to_Fig5H-Unnamed_564; dmm-18-052290-TableS8.xlsx-Table_S9_related_to_Fig5H-Unnamed_564; dmm-18-052290-TableS9.xlsx-Table_S9_related_to_Fig5H-Unnamed_564
Genes (5): HAUS7, NQO1, NR2C1, PROC, TIGD3

Column: dmm-18-052290-TableS5.xlsx-Table_S9_related_to_Fig5H-Unnamed_565; dmm-18-052290-TableS6.xlsx-Table_S9_related_to_Fig5H-Unnamed_565; dmm-18-052290-TableS7.xlsx-Table_S9_related_to_Fig5H-Unnamed_565; dmm-18-052290-TableS8.xlsx-Table_S9_related_to_Fig5H-Unnamed_565; dmm-18-052290-TableS9.xlsx-Table_S9_related_to_Fig5H-Unnamed_565
Genes (5): ARL2, HPCAL1, NET1, SLC26A11, SOCS2

Column: dmm-18-052290-TableS5.xlsx-Table_S9_related_to_Fig5H-Unnamed_566; dmm-18-052290-TableS6.xlsx-Table_S9_related_to_Fig5H-Unnamed_566; dmm-18-052290-TableS7.xlsx-Table_S9_related_to_Fig5H-Unnamed_566; dmm-18-052290-TableS8.xlsx-Table_S9_related_to_Fig5H-Unnamed_566; dmm-18-052290-TableS9.xlsx-Table_S9_related_to_Fig5H-Unnamed_566
Genes (5): CD34, HEXA, MAPK15, ODC1, WASHC3

Column: dmm-18-052290-TableS5.xlsx-Table_S9_related_to_Fig5H-Unnamed_567; dmm-18-052290-TableS6.xlsx-Table_S9_related_to_Fig5H-Unnamed_567; dmm-18-052290-TableS7.xlsx-Table_S9_related_to_Fig5H-Unnamed_567; dmm-18-052290-TableS8.xlsx-Table_S9_related_to_Fig5H-Unnamed_567; dmm-18-052290-TableS9.xlsx-Table_S9_related_to_Fig5H-Unnamed_567
Genes (5): DDX60L, DUSP4, NCKIPSD, PITPNA, QPCT

Column: dmm-18-052290-TableS5.xlsx-Table_S9_related_to_Fig5H-Unnamed_568; dmm-18-052290-TableS6.xlsx-Table_S9_related_to_Fig5H-Unnamed_568; dmm-18-052290-TableS7.xlsx-Table_S9_related_to_Fig5H-Unnamed_568; dmm-18-052290-TableS8.xlsx-Table_S9_related_to_Fig5H-Unnamed_568; dmm-18-052290-TableS9.xlsx-Table_S9_related_to_Fig5H-Unnamed_568
Genes (5): CHRNA2, DDAH2, RALGAPA1, SLC1A4, SOX2

Column: dmm-18-052290-TableS5.xlsx-Table_S9_related_to_Fig5H-Unnamed_569; dmm-18-052290-TableS6.xlsx-Table_S9_related_to_Fig5H-Unnamed_569; dmm-18-052290-TableS7.xlsx-Table_S9_related_to_Fig5H-Unnamed_569; dmm-18-052290-TableS8.xlsx-Table_S9_related_to_Fig5H-Unnamed_569; dmm-18-052290-TableS9.xlsx-Table_S9_related_to_Fig5H-Unnamed_569
Genes (5): ATP6V1G2, KISS1R, PELI3, RAP2B, RNF170

Column: dmm-18-052290-TableS5.xlsx-Table_S9_related_to_Fig5H-Unnamed_570; dmm-18-052290-TableS6.xlsx-Table_S9_related_to_Fig5H-Unnamed_570; dmm-18-052290-TableS7.xlsx-Table_S9_related_to_Fig5H-Unnamed_570; dmm-18-052290-TableS8.xlsx-Table_S9_related_to_Fig5H-Unnamed_570; dmm-18-052290-TableS9.xlsx-Table_S9_related_to_Fig5H-Unnamed_570
Genes (5): AP1G2, LYPLA1, SGSH, SPR, UGT8

Column: dmm-18-052290-TableS5.xlsx-Table_S9_related_to_Fig5H-Unnamed_571; dmm-18-052290-TableS6.xlsx-Table_S9_related_to_Fig5H-Unnamed_571; dmm-18-052290-TableS7.xlsx-Table_S9_related_to_Fig5H-Unnamed_571; dmm-18-052290-TableS8.xlsx-Table_S9_related_to_Fig5H-Unnamed_571; dmm-18-052290-TableS9.xlsx-Table_S9_related_to_Fig5H-Unnamed_571
Genes (5): EPHA4, NAXD, SLCO2A1, TBX2, YIPF6

Column: dmm-18-052290-TableS5.xlsx-Table_S9_related_to_Fig5H-Unnamed_572; dmm-18-052290-TableS6.xlsx-Table_S9_related_to_Fig5H-Unnamed_572; dmm-18-052290-TableS7.xlsx-Table_S9_related_to_Fig5H-Unnamed_572; dmm-18-052290-TableS8.xlsx-Table_S9_related_to_Fig5H-Unnamed_572; dmm-18-052290-TableS9.xlsx-Table_S9_related_to_Fig5H-Unnamed_572
Genes (5): CACYBP, GLMN, PYROXD1, SLC2A4, TMEM167B

Column: dmm-18-052290-TableS5.xlsx-Table_S9_related_to_Fig5H-Unnamed_574; dmm-18-052290-TableS6.xlsx-Table_S9_related_to_Fig5H-Unnamed_574; dmm-18-052290-TableS7.xlsx-Table_S9_related_to_Fig5H-Unnamed_574; dmm-18-052290-TableS8.xlsx-Table_S9_related_to_Fig5H-Unnamed_574; dmm-18-052290-TableS9.xlsx-Table_S9_related_to_Fig5H-Unnamed_574
Genes (5): BACE2, CEBPD, DHX36, MAPK8IP1, S100PBP

Column: dmm-18-052290-TableS5.xlsx-Table_S9_related_to_Fig5H-Unnamed_577; dmm-18-052290-TableS6.xlsx-Table_S9_related_to_Fig5H-Unnamed_577; dmm-18-052290-TableS7.xlsx-Table_S9_related_to_Fig5H-Unnamed_577; dmm-18-052290-TableS8.xlsx-Table_S9_related_to_Fig5H-Unnamed_577; dmm-18-052290-TableS9.xlsx-Table_S9_related_to_Fig5H-Unnamed_577
Genes (5): FAM131A, HCRTR1, LIMK2, MAD2L2, PNMA6F

Column: dmm-18-052290-TableS5.xlsx-Table_S9_related_to_Fig5H-Unnamed_578; dmm-18-052290-TableS6.xlsx-Table_S9_related_to_Fig5H-Unnamed_578; dmm-18-052290-TableS7.xlsx-Table_S9_related_to_Fig5H-Unnamed_578; dmm-18-052290-TableS8.xlsx-Table_S9_related_to_Fig5H-Unnamed_578; dmm-18-052290-TableS9.xlsx-Table_S9_related_to_Fig5H-Unnamed_578
Genes (5): CMC4, DCTN2, ERVMER34-1, FABP3, MIIP

Column: dmm-18-052290-TableS5.xlsx-Table_S9_related_to_Fig5H-Unnamed_579; dmm-18-052290-TableS6.xlsx-Table_S9_related_to_Fig5H-Unnamed_579; dmm-18-052290-TableS7.xlsx-Table_S9_related_to_Fig5H-Unnamed_579; dmm-18-052290-TableS8.xlsx-Table_S9_related_to_Fig5H-Unnamed_579; dmm-18-052290-TableS9.xlsx-Table_S9_related_to_Fig5H-Unnamed_579
Genes (5): ANXA2, C14orf132, TMEM39B, WLS, ZNF25

Column: dmm-18-052290-TableS5.xlsx-Table_S9_related_to_Fig5H-Unnamed_581; dmm-18-052290-TableS6.xlsx-Table_S9_related_to_Fig5H-Unnamed_581; dmm-18-052290-TableS7.xlsx-Table_S9_related_to_Fig5H-Unnamed_581; dmm-18-052290-TableS8.xlsx-Table_S9_related_to_Fig5H-Unnamed_581; dmm-18-052290-TableS9.xlsx-Table_S9_related_to_Fig5H-Unnamed_581
Genes (5): DPP10, PYCR1, TMEM156, TMEM9, ZNF492

Column: dmm-18-052290-TableS5.xlsx-Table_S9_related_to_Fig5H-Unnamed_582; dmm-18-052290-TableS6.xlsx-Table_S9_related_to_Fig5H-Unnamed_582; dmm-18-052290-TableS7.xlsx-Table_S9_related_to_Fig5H-Unnamed_582; dmm-18-052290-TableS8.xlsx-Table_S9_related_to_Fig5H-Unnamed_582; dmm-18-052290-TableS9.xlsx-Table_S9_related_to_Fig5H-Unnamed_582
Genes (5): ANKRD65, CIDEA, NID1, PTTG1IP, ZSCAN20

Column: dmm-18-052290-TableS5.xlsx-Table_S9_related_to_Fig5H-Unnamed_586; dmm-18-052290-TableS6.xlsx-Table_S9_related_to_Fig5H-Unnamed_586; dmm-18-052290-TableS7.xlsx-Table_S9_related_to_Fig5H-Unnamed_586; dmm-18-052290-TableS8.xlsx-Table_S9_related_to_Fig5H-Unnamed_586; dmm-18-052290-TableS9.xlsx-Table_S9_related_to_Fig5H-Unnamed_586
Genes (5): CTBS, EID2, GET4, RASL11A, TIPE3

Column: dmm-18-052290-TableS5.xlsx-Table_S9_related_to_Fig5H-Unnamed_587; dmm-18-052290-TableS6.xlsx-Table_S9_related_to_Fig5H-Unnamed_587; dmm-18-052290-TableS7.xlsx-Table_S9_related_to_Fig5H-Unnamed_587; dmm-18-052290-TableS8.xlsx-Table_S9_related_to_Fig5H-Unnamed_587; dmm-18-052290-TableS9.xlsx-Table_S9_related_to_Fig5H-Unnamed_587
Genes (5): FAM167B, FYTTD1, KLHL12, LPCAT4, PPIL3

Column: dmm-18-052290-TableS5.xlsx-Table_S9_related_to_Fig5H-Unnamed_589; dmm-18-052290-TableS6.xlsx-Table_S9_related_to_Fig5H-Unnamed_589; dmm-18-052290-TableS7.xlsx-Table_S9_related_to_Fig5H-Unnamed_589; dmm-18-052290-TableS8.xlsx-Table_S9_related_to_Fig5H-Unnamed_589; dmm-18-052290-TableS9.xlsx-Table_S9_related_to_Fig5H-Unnamed_589
Genes (5): GBP1, PNMA2, RBM12B, RIMKLA, SASH3

Column: dmm-18-052290-TableS5.xlsx-Table_S9_related_to_Fig5H-Unnamed_590; dmm-18-052290-TableS6.xlsx-Table_S9_related_to_Fig5H-Unnamed_590; dmm-18-052290-TableS7.xlsx-Table_S9_related_to_Fig5H-Unnamed_590; dmm-18-052290-TableS8.xlsx-Table_S9_related_to_Fig5H-Unnamed_590; dmm-18-052290-TableS9.xlsx-Table_S9_related_to_Fig5H-Unnamed_590
Genes (5): CD244, CSF1, KCNA2, KRABD1, RAB29

Column: dmm-18-052290-TableS5.xlsx-Table_S9_related_to_Fig5H-Unnamed_591; dmm-18-052290-TableS6.xlsx-Table_S9_related_to_Fig5H-Unnamed_591; dmm-18-052290-TableS7.xlsx-Table_S9_related_to_Fig5H-Unnamed_591; dmm-18-052290-TableS8.xlsx-Table_S9_related_to_Fig5H-Unnamed_591; dmm-18-052290-TableS9.xlsx-Table_S9_related_to_Fig5H-Unnamed_591
Genes (5): ARHGAP8, ARIH2, ECE1, MAML2, ODF2L

Column: dmm-18-052290-TableS5.xlsx-Table_S9_related_to_Fig5H-Unnamed_592; dmm-18-052290-TableS6.xlsx-Table_S9_related_to_Fig5H-Unnamed_592; dmm-18-052290-TableS7.xlsx-Table_S9_related_to_Fig5H-Unnamed_592; dmm-18-052290-TableS8.xlsx-Table_S9_related_to_Fig5H-Unnamed_592; dmm-18-052290-TableS9.xlsx-Table_S9_related_to_Fig5H-Unnamed_592
Genes (5): PISD, SAMD12, SLC2A1, TMED9, TRMT13

Column: dmm-18-052290-TableS5.xlsx-Table_S9_related_to_Fig5H-Unnamed_593; dmm-18-052290-TableS6.xlsx-Table_S9_related_to_Fig5H-Unnamed_593; dmm-18-052290-TableS7.xlsx-Table_S9_related_to_Fig5H-Unnamed_593; dmm-18-052290-TableS8.xlsx-Table_S9_related_to_Fig5H-Unnamed_593; dmm-18-052290-TableS9.xlsx-Table_S9_related_to_Fig5H-Unnamed_593
Genes (5): AMACR, ERI3, PIDD1, RPAP2, USP18

Column: dmm-18-052290-TableS5.xlsx-Table_S9_related_to_Fig5H-Unnamed_595; dmm-18-052290-TableS6.xlsx-Table_S9_related_to_Fig5H-Unnamed_595; dmm-18-052290-TableS7.xlsx-Table_S9_related_to_Fig5H-Unnamed_595; dmm-18-052290-TableS8.xlsx-Table_S9_related_to_Fig5H-Unnamed_595; dmm-18-052290-TableS9.xlsx-Table_S9_related_to_Fig5H-Unnamed_595
Genes (5): NSMCE3, PCDHGC4, RAMP3, SLC19A2, UBE2N

Column: dmm-18-052290-TableS5.xlsx-Table_S9_related_to_Fig5H-Unnamed_596; dmm-18-052290-TableS6.xlsx-Table_S9_related_to_Fig5H-Unnamed_596; dmm-18-052290-TableS7.xlsx-Table_S9_related_to_Fig5H-Unnamed_596; dmm-18-052290-TableS8.xlsx-Table_S9_related_to_Fig5H-Unnamed_596; dmm-18-052290-TableS9.xlsx-Table_S9_related_to_Fig5H-Unnamed_596
Genes (5): ASB8, CNN3, PRAF2, SLC25A51, TCEAL9

Column: dmm-18-052290-TableS5.xlsx-Table_S9_related_to_Fig5H-Unnamed_600; dmm-18-052290-TableS6.xlsx-Table_S9_related_to_Fig5H-Unnamed_600; dmm-18-052290-TableS7.xlsx-Table_S9_related_to_Fig5H-Unnamed_600; dmm-18-052290-TableS8.xlsx-Table_S9_related_to_Fig5H-Unnamed_600; dmm-18-052290-TableS9.xlsx-Table_S9_related_to_Fig5H-Unnamed_600
Genes (5): KLHDC8B, NT5DC1, SLC25A16, STK11, ZNF550

Column: dmm-18-052290-TableS5.xlsx-Table_S9_related_to_Fig5H-Unnamed_601; dmm-18-052290-TableS6.xlsx-Table_S9_related_to_Fig5H-Unnamed_601; dmm-18-052290-TableS7.xlsx-Table_S9_related_to_Fig5H-Unnamed_601; dmm-18-052290-TableS8.xlsx-Table_S9_related_to_Fig5H-Unnamed_601; dmm-18-052290-TableS9.xlsx-Table_S9_related_to_Fig5H-Unnamed_601
Genes (5): AIDA, ATXN7L3B, CSRNP3, IFT81, PHF3

Column: dmm-18-052290-TableS5.xlsx-Table_S9_related_to_Fig5H-Unnamed_602; dmm-18-052290-TableS6.xlsx-Table_S9_related_to_Fig5H-Unnamed_602; dmm-18-052290-TableS7.xlsx-Table_S9_related_to_Fig5H-Unnamed_602; dmm-18-052290-TableS8.xlsx-Table_S9_related_to_Fig5H-Unnamed_602; dmm-18-052290-TableS9.xlsx-Table_S9_related_to_Fig5H-Unnamed_602
Genes (5): EIF3K, GABRA5, ITIH5, MAP1LC3B2, MED28

Column: dmm-18-052290-TableS5.xlsx-Table_S9_related_to_Fig5H-Unnamed_603; dmm-18-052290-TableS6.xlsx-Table_S9_related_to_Fig5H-Unnamed_603; dmm-18-052290-TableS7.xlsx-Table_S9_related_to_Fig5H-Unnamed_603; dmm-18-052290-TableS8.xlsx-Table_S9_related_to_Fig5H-Unnamed_603; dmm-18-052290-TableS9.xlsx-Table_S9_related_to_Fig5H-Unnamed_603
Genes (5): FAM133A, FOXO3, GAN, NCKAP1L, PLCD1
